Gene lists read by software from the paper's tables and supplementary files (Rummagene). Names were converted to human gene symbols, whatever the organism studied; row order is not kept.

Genes (58): RALY, IFNG, CASP12, IRF4, TYRP1, TLR6, BNC2, TYK2, HNF4A, DEF8, CCR5, SLC45A2, KITLG, NAT2, TNF, TLR9, TLR3, TGFB2, SH2B3, MCM6, SLC24A5, NOD2, MPO, IRAK4, TOLLIP, SLC22A5, PIGU, HLA-DRA, MC1R, XKR6, ABCG8, IFNL1, CD209, HLA-DQA1, BLTP3A, TYR, RIPK2, OCA2, MACO1, TUBB3, TLR10, TLR7, TLR1, PNLIPRP2, TTC39B, IL10, ANKRD11, SLC24A4, TLR2, TNFSF15, TLR4, DNAH11, SLC22A4, HERC2, TLR8, CR1L, CCR4, ASIP
Column: pnas.2406734121.sapp.pdf-15-Unnamed_1

Genes (14): SLC24A5, SLC45A2, ANKRD11, TYR, MC1R, HERC2, SLC24A4, ASIP, OCA2, RALY, TYRP1, KITLG, DEF8, BNC2
Column: pnas.2406734121.sapp.pdf-16-Unnamed_2

Genes (36): CCR5, DNAH11, BLTP3A, NOD2, IL10, CCR4, NAT2, CASP12, TNF, TLR4, TLR1, HLA-DRA, MACO1, HNF4A, TGFB2, CR1L, HLA-DQA1, TLR3, TOLLIP, SLC22A4, TLR9, TTC39B, MPO, MCM6, TLR2, CD209, XKR6, TLR8, IFNG, TNFSF15, SLC22A5, TLR6, TYK2, IFNL1, SH2B3, IRAK4
Column: pnas.2406734121.sapp.pdf-17-Unnamed_1

Paper: PMC11228521
